Gene lists read by software from the paper's tables and supplementary files (Rummagene). Names were converted to human gene symbols, whatever the organism studied; row order is not kept.

Genes (5): NLRP3 GAPDH MMP9 MMP13 ADAMTS5
Column: jir-17-121.nxml--Name
Caption: caspase-3, MMP-9, MMP-13, and ADAMTS-5. GAPDH was used as the internal reference (refer to **Table 2**)  Primers Used in RT-qPCRCollagen IIAggrecanCaspase-3MMP-9MMP-13ADAMTS-5ADAMTS-4NLRP3GAPDH

Paper: PMC10777862
